Paper: PMC7728998
Gene lists read by software from the paper's tables and supplementary files (Rummagene). Names were converted to human gene symbols, whatever the organism studied; row order is not kept.

Column: Data_Sheet_1.docx-0-A
Caption: The analysis procedure is shown in **Supplementary Figure 1**  Click here for additional data file
Genes (6): RBFOX2 PDX1 INS NFATC4 INSR RAG1

Column: Data_Sheet_1.docx-0-B
Caption: The analysis procedure is shown in **Supplementary Figure 1**  Click here for additional data file
Genes (6): INS RBFOX2 PDX1 HNF1A INSR RAG1
